Paper: PMC5297731
Source: Rummagene, which extracts columns of genes from supplementary tables. Genes are given as human symbols even where the study used another organism, and not in the table's order.

Column: ijms-18-00097.nxml--Symbol
Caption: co-IP was evaluated through immunoblotting with the anti-FLAG antibody (Figure 2A). As shown in **Table 1**  Identification of possible interactors of MGCRABGAP through coimmunoprecipitation (co-IP) and nano liquid chromatography-mass spectrometry/mass spectrometry (nano LC-MS/MS)RAB10RAB5CRAB1ARAP1ARAP1B
Genes (5): RAB1A, RAP1A, RAP1B, RAB5C, RAB10
